Paper: PMC5450117 (part 1 of 2)
Source: Rummagene, which extracts columns of genes from supplementary tables. Genes are given as human symbols even where the study used another organism, and not in the table's order.

Column: 13148_2017_356_MOESM1_ESM.xls-S1-Table_S1_List_of_primers_used_in_RQ-PCR_studies
Genes (17): PMEPA1, BIK, RIC8B, TNRC18, CRY1, TSHZ3, TBX2, SPRY1, NFATC1, VIPR1, CDK6, PAX9, AXIN2, MEIS1, SOX7, SPRY2, ID4

Column: 13148_2017_356_MOESM1_ESM.xls-S2A-Table_S2A_List_of_probes_hypermethylated_in_CLL_in_comparison_CD19_cells_from_healthy_individuals
Genes (2428): CYP26B1, SOX21, IQGAP2, RPS19, ZNF283, DBT, SMC4, MEIS1, TRAPPC10, SETBP1, RALY, DKK1, DRC2, GAS1, SLC35G2, CDK12, ACOT12, ANGPT2, KCTD3, VEGFA, KCNA4, KDM2B, CCNT1, CACNB3, TBK1, RFX5, RPS18, XRRA1, NELL2, ZBTB21, JUN, MORC2, PNN, IRX1, COL21A1, GSAP, PDLIM3, RELB, RIBC2, LARP4, ALCAM, UBALD1, SRSF3, NPAS3, WNT2B, MARK2, SUV39H2, IMPA1, ADCYAP1, FBXL7, ADAMTS1, TLE4, TAF15, PPHLN1, AVPR1A, RCOR1, HMGN4, E4F1, KLF15, NPBWR1, ST8SIA5, EPHA10, FNBP1, GRK5, LENG8, METAP1D, FIGLA, SERP1, RYBP, KDM8, PCNA, NXPH4, TJP1, TTC13, PSAT1, NAGS, LTA4H, ING1, DEPDC1, OLIG3, RGMB, TMEM8B, TUBE1, EPC2, PRRG4, GMIP, UFSP2, TMEM41B, PLEKHH3, ST3GAL1, TOX3, RPRM, MLKL, IFT140, ADRB3, TOX, YWHAZ, WT1, FOXF2, PIGB, EBF1, CHN2, H4C8, MKI67, PDE9A, SPATA6, ZZZ3, SNRPF, NPNT, ZNF329, TLK1, GOLGA7, FOXG1, ANKRD35, NKX1-2, TXNRD1, H2BC17, POLR1F, LSM12, RASSF10, PCDHGA3, WNT6, SDC2, RASGEF1B, PRKCB, PSD, ANKS1B, DLX3, ATP5MC2, PPA1, HMGB1, DUSP26, CDC50B, USP1, TAC1, TBX3, CCDC82, NFKBIZ, RIPK4, QKI, SPRY1, NEDD4, CCT5, RNF7, PCDH17, FREM2, HLA-B, SEC14L2, SMNDC1, UNC13A, FIGN, BCL11B, COL4A1, AMD1, ZCCHC3, RPS8, SOX1, NXPH1, ZCWPW1, HOXB9, TFAP2A, CREB3L1, FIBP, HOXA10, FIZ1, ASCL1, ATP5MC3, QRICH1, ANKRD11, CXCL2, HES7, CTCF, UQCR10, KIF6, LIPG, SPART, GDA, GNAI1, CIAO2A, ATRN, CHAT, PAX2, SIDT1, DSTN, KAT7, ZNF518A, GLRA1, NEDD4L, PRDM5, MMP9, PPRC1, CBX5, MSL2, PSMD7, GRIK3, GRIN2C, FUCA1, RPL36, CWF19L2, EGR4, ZFP36L2, TNRC6B, PSMG1, FOXL2, PCDHGA8, RBM38, CDC25C, FLI1, FLRT2, RAB3A, KCNV1, ESRRA, HK2, NUMA1, PBX3, PLXNB2, CYP7B1, RMND5A, EDNRA, PAQR8, CALCA, NEUROD2, PRDM10, IRGQ, PYGO1, FAM43A, ALG5, DDX50, TTLL6, NECTIN1, SYT2, NGF, SYT1, SVIL, ZCRB1, HOXC9, CNBP, CUX2, CACNG7, ADD1, NIPSNAP3A, ARL17B, BCL2L11, CEP83, EXOSC8, HIF1A, MED1, KARS1, SENP1, ILDR2, DISP3, MLLT3, RASGRF1, ARL1, WNT9A, MIPOL1, TRERF1, PAX5, NT5DC3, ERAP1, PURB, ZMYND11, ROBO2, CA4, SLF2, HECTD2, UBTD2, ODAD3, OSMR, KITLG, GABRA1, SERTAD4, GLTPD2, SMC5, ATP8A2, ARL8A, DOCK4, PPM1E, TRPC3, MLLT6, CLEC11A, ZFYVE9, NEFM, ZNF280D, FNBP4, MRPL12, GPR148, COXFA4L2, FAM114A1, CDX2, SLC5A1, MYO10, TMEM179, MBTPS1, H2AC7, PTPDC1, PARD3, SNAP25, RIOK2, PRRG2, IGF1R, DCAF11, PGAP1, PID1, PMS1, LBH, IRX6, NR2F2, PDE4C, ACKR3, SLC25A30, ID3, LRIG2, GPHN, LHX8, NEK2, HSPA4L, MTX2, TTC9, USP44, OSR1, SLCO3A1, ATM, USP8, ATG2A, NRP1, CHRNE, PRPF38B, H1-2, PTPRT, CD40, ARHGEF1, GATA4, HSD17B12, MVD, FOXD3, ZIC2, FBN2, NR2E1, KNCN, PENK, CNPY1, PDE10A, GRIA4, SNAI2, TSC22D1, CBX8, ZSCAN23, HOXA11, FADD, CASD1, DHRS12, DDX46, SHOX2, CAMK2D, NEU1, VPS13C, NOP56, FOXJ2, LRP2, TIPE1, SLC5A7, ADRA2A, NTN1, MPZL1, XKR4, PDE5A, SNAP91, PCDHGB7, GRID1, KANSL3, HS3ST3B1, PTH2, HCRTR2, ARHGEF2, CHD1L, ZBTB16, APC2, VSX1, WRAP53, LRFN2, ICAM5, ID4, COPB2, NIBAN1, EVI5L, BMP2, PGR, LMX1A, GPBP1L1, BTN2A1, ZNF704, ST8SIA3, TRIM24, MLH3, CRIP3, TGFBRAP1, NEK7, TENM4, REXO2, IFNAR1, CHD7, MAP2K7, ADAMTSL3, SRSF4, PTTG1, TPP2, NPTX2, ENTREP2, FRAT1, PABPC3, AMDHD1, DNAAF10, D2HGDH, GFI1, ESYT1, EXOG, PCGF2, ZDHHC21, GDF6, MRPS30, CHERP, ZNF518B, MAGI2, LBR, DRD1, RBM22, KLHDC1, FOXB1, CNOT8, TPM1, HSPD1, METTL6, KANK3, HES1, SIK1, RARG, LONP2, TIPARP, DRGX, SC5D, EBNA1BP2, PDS5B, ATN1, FRMD6, TUBGCP5, HOXC11, USP13, DOCK7, ZNF215, HSPH1, LRP12, HS2ST1, SCAND3, HDLBP, PIP5K1B, HOXC8, NR2F1, CDH13, ZNF212, CACNA1A, SUCLA2, ROBO3, SMPDL3A, SLC22A16, UQCC1, PRR16, CAMK2G, STX17, ITGA1, AP4B1, RIMS2, COL26A1, FGF18, CUL1, NKX2-1, RNF6, NKX2-4, BAD, EPHB4, PCBP1, CAV1, CRYBA2, ZNF37A, SCN1B, FNBP1L, CLTB, DZIP1L, AGO2, SREK1, ALX4, SH3GL1, GHSR, NAV1, ZSWIM6, SLC1A2, SPTBN1, KDM4A, HECW1, GTSE1, EFNA1, PCK2, FAM86B2, ZC3H4, SOX8, KRI1, CACNG8, TWIST1, TFAP4, DCAF7, WNT5A, ISL1, TERT, SRP72, TGFBR2, MDK, EWSR1, IFITM3, GABBR2, SLC39A10, PRCP, NFIB, POU4F2, GAREM1, GNG2, PTPRH, VAT1L, DUS2, PKP2, ATP5PO, NBEAL1, BLZF1, FGF12, UNC5B, TCF19, LAP3, RAB11FIP5, VPS52, FBXO11, KLK15, PHYHD1, SEC63, MYCBP2, DENND3, METTL13, TIMM10, APBB1IP, RTBDN, SYT14, METAP1, SLC37A1, ANKRD27, SHROOM3, OSBP, SCUBE1, MYOD1, CXCL3, SERBP1, EBF3, TMEM65, CYP1B1, ETS2, HAND1, ID2, GOLGA8B, DDX39A, H1-3, CXXC5, FEZ1, CNTN4, ZNF618, RNF44, AGBL5, IRX2, JAG2, POU6F2, TFRC, H3C15, OPRM1, RYR2, BID, ATP1A3, TNK2, RBBP5, PTPRE, SVIP, LMO4, RPS10, EIF3M, TTLL7, SOX11, UBN1, RIC1, MIB2, RAB29, GKAP1, SFXN3, CTSV, MTF1, SUPT16H, SLTM, SKOR1, SMG7, CDCA2, HOXD3, TNPO1, GLS2, CAVIN1, POP4, ZNF608, TRAPPC3, TSEN2, CHSY3, RFX3, FOXP4, M6PR, PI4KB, EPS8, POU3F2, CDKN1A, BCAS4, CACYBP, DAAM1, PNO1, FOXQ1, SLC16A14, PTHLH, CEP112, ELAVL2, DSG2, TATDN3, ZFHX4, NIF3L1, TCF21, ADAR, PITX1, RASEF, TBXT, KIRREL3, GATA3, LMO3, KLHL1, AJAP1, PNPT1, FER, VDR, ZNF264, PTPRN2, HMGN3, ADAMTS19, SRCIN1, HMGB2, ABCD4, FGF9, PAPSS1, TTC32, SCOC, SOS1, TNFRSF11A, SAMM50, ADAMTS17, APPBP2, PTPRG, TMEM154, CCNO, ADAMTS9, COL12A1, KREMEN1, ESAM, MIER1, CDKN2C, SPPL2A, NHLH2, GSC2, DPF3, CKAP5, AMIGO2, PMEPA1, MAL2, CEP164, LARP7, APC, ULK4, HOXD1, PRMT9, KAZALD1, ABCC9, G3BP2, ATG5, KCNIP1, ZFAND4, SNCAIP, COBL, TMEM14C, HPSE2, NCEH1, CNPY2, CYP2D7, MKX, LAMTOR2, TBPL1, THRB, NPY, RABGAP1, MTHFD1, CXADR, NUDT16, ELAVL4, NKX2-3, ELL2, PROX1, RIPK2, WNT7A, CDH8, RPS14, STARD3NL, PAPOLA, FBXO28, RGS17, FARS2, SLITRK5, NT5E, U2AF2, ZHX1, FAM162B, KLHL35, UTP11, PPP4R1, ITGA2, FOXL1, SCAMP5, JPT1, PYGO2, DNER, HCN1, ZSCAN12, LHX3, H3C4, HMX2, ZFP36L1, MOGAT3, CEP152, ANGEL2, CLTC, NR1D1, GRIA2, NEUROD1, NFIL3, GINS3, EVX2, SP9, UQCRC2, TCHH, B3GNT5, ETV1, DACH1, MBOAT2, DUSP3, RNF121, FZD10, RPL23, DPYSL2, HAPLN3, NTNG2, SLC24A2, FOSL2, RBM39, TTBK2, TFB1M, ATAD1, LRGUK, ERC1, KCTD20, RPLP1, WDR20, DLX2, STK17B, GAD2, FOXA2, DACT2, SLC17A7, IGF2R, GON4L, LIPE, SALL1, CACNA2D3, RHEB, VSX2, GRM8, IGF2BP1, NDFIP2, KAT2B, TUT7, HTR1B, RUBCN, FBXO36, FAM110C, SSTR1, FAN1, TNFRSF10B, BRPF1, MAF, HTRA1, ZBTB45, PSPC1, PCDHGB4, MAN2A1, COPZ2, E2F8, LIN28B, ZNF419, TIMM17A, OVOL2, KCNIP4, IWS1, RBL2, NUP42, CYB5B, RBMS1, MDGA1, CBX2, TFG, SHH, ZSCAN16, PCSK9, MRPL35, FOXI3, TBC1D23, PDZRN3, LHX2, SLC60A1, ZNF470, HSPA2, FCHSD2, TBX4, PPP2R2A, HHEX, HOXD12, TSG101, TBCCD1, CRTC3, TBC1D31, GATA6, MDFI, SNRPA1, INHBB, SOX17, CDS1, FBXO34, SLC30A1, ARFGEF3, ENO1, ZC3H11A, DNTTIP2, NCKAP5, BMP7, DUSP18, PPP2R2C, NFE2L1, ZBTB11, JAM3, ADSS1, CEBPD, COG1, OBI1, SULF1, NUDT3, CBLN1, RPL23A, OTUD7B, GBX2, TIA1, SLC31A1, GPR108, IKZF3, MIS12, NAGA, TBR1, NPM3, AGPAT3, TSC22D2, FNTA, SPATA18, TFCP2, HIP1R, RXFP3, ERG, GALNT18, HCK, GGCT, CNMD, ANKRD34A, BMI1, PCDHA1, DAB1, FAM43B, PLEKHA8, SOX5, LRIG3, MSX1, KCTD12, SLC6A5, CREB3L2, CYP26C1, STAB1, ETV7, PTH2R, SUPT7L, PTCH1, LYST, CALN1, H4C3, PHF21B, CFDP1, TM7SF3, EXTL2, GGH, PLEKHA7, GTPBP1, MEF2C, PDGFRA, GSX2, PFKFB2, CCAR1, UPF1, RAB6A, MYH14, GALNT13, NRARP, LAMTOR3, DNAJB6, PAK5, SRSF11, SLC24A3, IRGC, MMD, MMAB, CCBE1, KIAA1217, MARK1, NEDD1, RERE, PDCD4, GDAP1, RAPGEF1, ZNF462, NLGN1, MTRF1, UNC50, DPP6, SMAD2, CDKN1B, RASL11A, RGS20, HOXD11, HOXB7, TPBG, PSMD11, TTF2, SIM1, THSD1, NUP35, UBE2E1, ZNF789, GSTM3, KCNJ8, AAK1, TNFRSF11B, OSR2, POU4F1, IRX5, BARD1, CAP1, PPFIA3, SEMA6D, ZBTB14, CCDC66, CBL, DLGAP1, MINAR1, ST8SIA1, RTN3, ALDH16A1, APOLD1, ADGRL2, LSG1, TMEM167A, ZNF799, ATPSCKMT, NR5A1, CLINT1, ETV5, LIFR, AHCYL1, SNAP23, GNG12, NOTO, HOXB8, CHRM4, OTP, RNF4, MATN4, DTD1, TMEM196, HECW2, TBC1D1, ACTC1, SCRT1, SLC6A17, NKX6-1, NAT10, SMARCD2, CLCC1, ERO1A, CCNE2, EAF2, GJB2, IFRD1, PTGS2, ACVR1C, CCND2, PODXL, PAX9, KIF11, LRRC3B, TTL, CBLN2, VMO1, RCAN3, MBIP, PSD3, EN2, KLK10, HERC4, NWD2, NUAK1, AKIRIN2, ANKRD52, SLC38A10, RUMY1, NIPA2, MATR3, RNF19B, LYPD1, PWWP2A, KANK1, USP42, HAGHL, MEX3D, CARTPT, AFAP1L1, KIF18B, ZFYVE27, PARM1, SIX2, OLIG2, PDE3A, UBE2B, TSPAN31, FBXL15, H3C7, XRCC5, KRT8, DMRT3, IGSF9B, COX7C, OCA2, ARFGEF1, ACTG1, RBM47, BNC1, KCNK1, DUSP4, SEPSECS, EPHA7, TCHP, FAM110D, TCF7L1, TRIM71, PIGN, ENC1, ADAM22, SLC6A2, FGFRL1, FBXW7, LHX5, SOX14, GOPC, DCP1A, BARHL1, TNNI3, SF3B1, FOXP1, PAX6, S1PR3, PCDHA9, RUNX2, MRPS9, SKIC3, VPS26C, RPS6KB2, TOM1L1, DAXX, ZNF678, H2AJ, PANK2, KCNC2, PLPPR4, CACNA1E, FGF14, RANGAP1, EOMES, CYP2R1, SVEP1, BNC2, JAZF1, RFK, FOXD4L1, HACL2, USP37, MAGI1, SH3BP4, F10, SLC35F1, ISL2, FOXA1, ZKSCAN2, OPA1, PPIG, ADGRV1, DDX17, TNKS, CACNA2D1, VPS33A, UBE2I, ANTXR1, ZNF266, SHB, MPHOSPH8, CDH11, ARMC3, ALG14, BLTP3B, RBM15, KCNK10, SUPT3H, POU3F3, ODAD4, SCN3B, WDR89, CACNG2, EPAS1, BAHCC1, GTF2A1, HIC1, DIS3, AVPI1, CTNNAL1, FOXE1, CEP295, SMAD7, AFG2A, SACK1B, TIAM1, TAL1, DARS1, TRAPPC8, PPP6R1, ATG3, GOLGA4, DENND11, TLX1, BRAP, SETD7, VSTM2B, ELOVL5, TDRD3, ZNF140, LBX1, CSRP2, LRAT, TMEM38B, FMN2, SLC8A2, CERT1, CNRIP1, BCL6, GCLM, HS3ST2, GSX1, VAMP4, CAB39, YTHDF3, PTBP3, IFT122, ARB2A, CRMP1, OSBPL1A, TMEM161B, RAPGEF6, PNMA1, ATF7IP, DCUN1D4, TLK2, TRIM38, LAMA4, RUNX1T1, FGFR2, SPAST, NELL1, LRRTM1, TUBB6, ZNF862, NEK1, LETM2, SIN3A, ADGRL1, H4C16, HSD17B4, VIPR2, DOK5, RNF187, PGAP3, TRA2A, CRIPT, HSD17B7, EFNA5, SLMAP, PRIMA1, GLCE, MNX1, DCP2, COL25A1, BTG1, CCDC88C, CACNA1H, EBF2, PHLDB2, SLC18A3, CDH7, SLC43A2, SYT9, CYP46A1, HELT, ASCL2, IGLON5, RASSF3, NETO1, ESR2, PTGES3, TMED10, IGFBP2, GGPS1, SOX2, FANCI, CLTA, PPM1L, CNR1, ABCB8, GSS, PRDM14, FRZB, WDR75, ISOC2, TAF11, CTDSP1, BARX1, PALLD, GET1, TFPI2, ENOPH1, FAT1, CLTCL1, HOXB1, ZNF347, PRORP, RPA2, COX7A1, DSC3, JAG1, SIM2, MRPL18, DENND4A, COX7A2, SNX4, SFXN5, CHMP1B, ZMPSTE24, DDIT4L, MRPL53, CEP55, CDH3, HOXC10, EEF1A1, SIPA1, NPY1R, ZFR, XPO5, TBX18, CCDC18, H3C3, CUL2, SNW1, ZNF622, PICALM, CDC123, HNRNPH1, BLVRB, USF2, H1-0, FSCN1, CTBP2, TBP, FBRSL1, PSMB2, OLFM2, PRR5L, VWC2, PDX1, ERCC6, BEST1, SOX7, HOXC12, SH3GL3, BHLHE23, CCT3, KLF4, CFAP36, KEAP1, ZNF732, UBE2E3, SCAF4, XRCC6, PITX3, PAPOLG, DST, GNG4, SMARCA2, CDK6, TUBGCP4, CRHR1, KLF13, GPRC5B, ORC5, PAX7, NOS2, ALX3, IVNS1ABP, RTTN, MSX2, TRPC6, ZC3H15, ING2, MTF2, VAX1, GORASP2, NPAS4, CTIF, CEPT1, TMEM45A, ZFR2, MAP3K1, SYT10, CYBRD1, WNT2, ALG2, IPMK, MYC, PCSK5, SLC10A7, RALGPS2, PRKAA1, CFAP53, CLEC14A, FEZF1, FAM86B1, CDON, ALKAL2, CDCP1, MAPK7, SLC30A3, DAPK1, ZSCAN4, ARHGEF26, STX16, PLPP4, PITX2, RBFOX1, SH2B2, SHTN1, TTK, INSM1, MON2, KCNA2, CAMSAP1, H3-3B, SETDB1, ZSCAN26, KIF3A, PRMT8, ZC3H13, HRK, VTI1A, XPO1, MSC, ESRP1, ADGRA1, COL1A1, EGFLAM, CXCR4, PLEKHA5, DLX4, GRIK2, RLN2, MYO1B, RAB3C, HAND2, CCDC88B, NUDT12, HOXB13, SLIT2, MAP1B, PDE4A, KLHL20, KAT6B, PGS1, OTUD6B, CPEB2, NCOA4, PPP1R14B, IL7, NEFL, REEP5, HABP4, KCNA3, PTCD3, PKNOX2, DSEL, DHRS3, NKX2-2, GIT1, CNGA3, ASIC2, EPHA4, MTSS1, GTF2E2, WDR33, UBQLN1, PCDHGA12, CGRRF1, SUPT5H, ANP32A, STIM2, ZNRF3, PRDM13, LARP1, CPNE8, SNX2, JADE2, FZD7, TFCP2L1, AKR1E2, DNAJC24, CCND1, OVCA2, NKX2-8, ZSWIM7, LGR5, ZNF460, AKT1S1, NFAT5, SDK1, MFAP3L, NTRK1, KDM4C, VPS50, ZNF132, DMRT2, FAM78B, GLUL, CR1L, SLX4, PAX1, CCNF, FAF2, USP53, ONECUT1, NCAPH, GALNTL6, ZDHHC5, ZPR1, AHNAK, COL14A1, BAZ2B, EFNB2, NKX2-6, GULP1, SNTG2, HSPA13, NAV2, ANKMY2, CDH2, MAZ, TMEM237, HOXA6, CLSTN2, KCTD6, POLG2, BICD2, MRPS18A, ASIC4, DPY19L2, PRKCE, RAI14, FRMD4A, RORA, TAOK1, CBX6, LUZP2, TMEM205, NUDT7, UCHL3, IFNLR1, SP5, HAPLN1, HAS1, CPNE4, STXBP5L, HMGA2, PCDHGB6, DISC1, RPA3, POLR1B, ALK, ZNF879, CPSF6, PRKD1, ZW10, NTRK3, SS18, GPR83, LANCL1, NR3C2, HPCAL1, PAX3, DYDC2, GSC, HMX3, DPYSL4, TGFA, PRKCA, ULBP1, ZBTB18, TLX2, POU4F3, ZNF76, CENPM, OGA, PCDH8, FKBP5, ITGA4, WWC1, STT3A, DCC, RPL15, CDC20B, HOXD13, WNT11, TBX2, HNF1B, DBX1, IFT74, PLCD1, SH2D4B, ST3GAL3, ASXL1, NRTN, BHLHE40, BCAP29, MOS, TTYH3, ORC3, CALU, NUP214, LOX, PRC1, MRPL52, ATOH8, PSMD3, STEAP4, TLE3, RPS5, EEF2KMT, CSTF2T, LINS1, PSMB3, HBP1, DHRS7B, ICE1, ADPGK, SAP18, PTPN2, SMU1, CRLF1, POLR3E, HNRNPLL, HOXA3, TMEFF2, SCHIP1, DPY30, CDKL2, NUCKS1, PCSK1, CEP126, TBCC, ONECUT3, FAM78A, TEAD4, SRP54, CBFA2T3, CCNA2, SEMA6A, ACTR5, RSRC2, ZAR1, COLEC12, TAF1D, CXXC4, PDE1C, ZNF519, MEF2D, EAPP, MAFB, CLXN, HDAC7, ZNF837, RSPO2, TBX1, HOXD10, TGDS, LRRFIP1, TLX3, SMPD1, ZDHHC7, NTF3, ECEL1, MRPL50, KCNS3, NEURL2, SLC32A1, RAX, PRKAG2, SCG3, TEAD1, LHX1, CTNND2, IGF2BP2, DNAJC6, RNGTT, DHX40, SSBP1, TFAP2C, PRKCH, RECQL4, COP1, RTN4R, ARF1, PIGH, SPAG6, UNC79, ZNF346, ASXL3, ZFP30, ADGRA3, MYRIP, FERD3L, LETMD1, GCDH, RIMKLA, RAB12, PSMB9, ADCYAP1R1, DLX1, GATAD2B, ERBIN, MTA2, EMC8, GRIN2D, ARFGAP3, UBAC2, FAM169A, AZI2, AGTRAP, ZIC5, NEUROG2, TOB2, RNF14, FBXO21, TDRD7, DACT1, NID1, SLC4A4, FAM53A, GABRA4, PTPRK, PCDHGC3, CNNM2, FBXO8, PTDSS2, TBC1D2, TUBA4B, ADRA1B, CLYBL, MCTP1, RPS27L, OCEL1, MCRS1, PHACTR4, ATP5MC1, PTPN13, DCAF6, OTX1, PRAC1, RRM2, BAZ1A, TLL1, DUSP7, FAM13B, BTNL9, NAGK, FSCN2, LRRC8B, GALNT7, SLC38A1, EMX1, GREM1, MYBL1, CDK5R2, SESTD1, CDK5RAP2, WDR82, UBAP2, FKBP2, EEF1AKMT1, MAPK11, P4HA1, EVI5, TRUB1, ZC3H12C, DNAJC15, CKMT1B, LTB, PNRC2, TNRC18, RGS6, NRBF2, CISD2, NR5A2, FTO, VCPIP1, HOXA13, RPS23, SP6, GDI2, IGSF21, SOX4, GHR, PAK4, ZFYVE26, ZMYM1, MBOAT7, HINT3, SUSD4, CCNJ, PLK1, RALBP1, ARHGAP29, KRT27, CAMK2N2, HLA-DQB2, TTC9B, LRCH4, ARL6IP6, MAP9, SCRT2, MARCKS, NRG3, ATOSB, HECA, LCLAT1, BTG3, NRG1, HNRNPA1, DDX25, IQCC, NSD1, SIX1, SATB2, TAFA4, CBX4, NCR3LG1, PDE4B, NXT1, LIMK2, GALNT17, SOBP, SYT11, CREB5, ZBED5, INSR, HINT2, BET1L, CSDE1, KAT6A, CDC42EP4, CDS2, DHH, BARX2, FEV, RBP1, TGIF1, DCBLD2, FOXB2, KCNH3, COCH, MYO9B, DUSP6, ZNF575, NMNAT2, ZNF521, TSLIG3A, PFKFB3, TBC1D20, PLCB1, UBL3, SRSF1, BDNF, STK32B, CPNE9, DNAH7, PHKG2, IMPDH2, YOD1, BHMT, PHYHIPL, NR2C2, NTRK2, FOXF1, PLPPR5, IGF2BP3, IRX3, RUFY1, ASTN2, FOXD4, CLIP1, HOXB3, DLL4, ACACA, ZNF311, USP28, DFFA, STMN2, H4C4, BBS5, ST8SIA2, ZNF184, PAG1, SH3BP5L, SRD5A1, PCDHA6, RFX2, SAP30, NSMF, CHST9, ARK2C, AGFG2, RIGI, NFIX, KCNC3, MPC2, NEUROG1, FOLH1, DSE, ENOX1, ARID5B, CSTF1, ZSWIM4, ZNF133, PSMA4, TBX5, MAP3K5, ZFYVE28, ATOH1, SOX12, KCND2, SIAH2, MED13, ATP23, USP45, CDH4, TRIM36, DDX56, CRABP2, KCNG3, MIA2, ATF3, MMP25, COX20, MED17, ABCA5, VEZF1, BHLHE22, NES, NKX3-2, FUT9, JUP, PTPRB, ITPRIP, MMP2, YTHDF2, PRDM7, PIBF1, INTU, NEGR1, NPR2, ZKSCAN5, PARL, TCF25, HDAC2, PLAAT1, E2F2, RETREG2, FUBP1, COL27A1, SPAG17, COQ10B, ZNF616, CA10, MAST1, GTF2H4, LYRM7, DDX1, FOXD1, ERBB4, NR4A2, RNF181, SORCS3, MROH1, ZNF197, NOVA1, RGS9BP, PRDM11, SYCP2L, H2AC15, EIF4EBP1, FOXN4, SLC26A4, TXNIP, H2AC25, ERCC5, LAMC1, FAF1, ADAM23, SERTAD2, ULBP2, GAD1, LONRF1, UNCX, LEF1, ZBTB5, FYCO1, PGM2L1, BRINP3, ATF1, PLTP, PJVK, OTX2, NALCN, PACRGL, KHDRBS3, HTR7, TEX14, RNF135, PLS1, PCDH10, HOXC6, SLFN5, TFAP2D, TRAF6, EMX2, QPCTL, CEP57, ARHGAP12, SORBS2, TRIML2, AK5, DBX2, BABAM2, RLF, TRMT13, LARGE1, PDE4D, CDC7, PRDM6, PHTF2, FHIT, PRMT3, KCND3, HOXB2, CACNA1D, MMP16, TAOK2, CASZ1, POU2F1, SACM1L, USP25, SLC16A10, AHSA1, CSPP1, PAX8, DPYSL3, BUB3, CUL5, ONECUT2, PTX3, VENTX, VCAN, DMRTA2, ARGLU1, PACSIN1, MEOX2, HOXA4, GRIN2A, DKK2, LHX9, ISLR2, ZNRD2, CDC40, CCNJL, CHRM2, SPAG8, FAM20B, THBD, ADRA1D, FAM76A, PLAUR, SOCS2, WWTR1, TUT4, DLX5, LTN1, TRIM44, HHIPL1, NRXN3, WASF3, HTR1A, EPB41L4B, RTKN, SNTG1, ZFPM2, PDS5A, PRDM12, PGM5, NDUFB8, UBE2E2, RFFL, TOPORS, MGA, ARF4, INSRR, EYA4, ADRA1A, DDX5, ECT2, CNOT1, STK35, MORN4, KIF5C, MOB1A, KCNMA1, UBE2N, ZBTB41, ASXL2, SPATS2L, AHR, SF3B5, RNF149, KLHL24, AVP, FRAS1, NFIA, UFD1, CNTFR, CXXC1, RAB3IP, CXCL1, HOXD8, TFAP2B, HNRNPA2B1, SP8, PRR15, PDE6D, KCNK12, PAK6, ESRRG, CRH, PNISR, ASCC3, RFX4, ALG8, FOXE3, CBR4, FOXC2, RC3H2, HEY2, ERICH1, DOK6, SLC2A4, KIF12, NTM, F2RL1, EIF1, PKIA, SLC39A1, CNTNAP5, ICE2, HMGCS1, RHBG, TMEM74, NRN1, USP7, AP3B1, CYB5R2, SOWAHB, SGCZ, SMUG1, TMED2, ZNF250, RAD18, UACA, EED, ACAD8, H2AX, APAF1, ANGEL1, HOXA9, SLC8A3, MED7, ZNF426, MPP3, FUS, IQCE, THAP9, MYH11, GPR139, RGMA, ADAMTS20, PTDSS1, FOXO3, EIF4E, ZIC4, BRINP2, NUCB1, PRSS16, GABRB3, CHMP2B, NR2C1, TRA2B, HMGN1, EIF1B, TBX15, HIRIP3, PSMA2, ARHGAP11A, UTRN, TBX20, H3C10, HOXC13, POPDC1, HOXA7, CEP120, CROCC, AEBP2, ACTR6, IPO4, KIAA1191, SIX6, ECI2, MVP, ZNF331, CYTH2, SYN2, MDGA2, BIVM, ROCK1, NPAS2, HJV, SNRNP40, ARHGAP44, CPLX2, AKAP11, ITPRIPL1, WNT3, ATP10A, ITPA, MKRN2, CCDC47, SYDE2, DENND1A, LHX4, MAML3, PHF7, ZMYM4, PAPPA, CYP26A1, TMEM26, REPS1, MTFR1L, LRRC28, SALL3, TRIM69, KCNJ6, RNF220, TBC1D4, SLAIN2, FZD8, ACVR1B, HTR6, CNTNAP2, GFPT2, OAT, EN1, CAMK1, NOB1, SLC25A28, ZBTB26, ASAP3, PHOX2B, NOL4, PPP1R42, DLC1, TNIP2, EPM2A, SDF2L1, GABRB2, CKLF, FEZF2, H3C12, DARS2, CELF4, DCHS2, STXBP6, CACNA1G, TMEM60, KLHL7, MKKS, TSHZ3, GATA2, TOP2B, RAB37, OGG1, AIRE, NKX2-5, FRMD4B, ATXN2, SYT6, EMC9, RABL3, PCDHGA1, TRMT11, VAX2, TNFAIP1, ARHGAP11B, ARID2, ADAM12, BARHL2, KDR, CCDC106, JUNB, SV2C, TOMM70, ANO5, VEPH1, MARS2, CSNK1A1, PDZD2, MAFA, MAD2L1, EPHA5, NCAM1, RNF185, SHF, TMEM108, CCNI, ANKRD34C, NAIF1, CDKN2A, NUFIP2, AKT2, METTL2B, KCNK2, UNC5C, SIKE1, VGLL4, DNAJC1, ZNF337, ACBD5, PLEKHG3, ESCO1, RFTN1, GRB10, PLEKHM1, FOXC1, ADCY8, RORB, RBBP4, CDKL1, SHISA3, GPRC5C, ABCG5, CALR, ATP4A, DCDC1, COL19A1, APBB3, UNC93B1, SOX9, LMX1B, PNMA8B, EFCAB5, GIN1, LRFN5, MEIS2, IRX4, MAPKBP1, MRPL34, PPCS, SCNM1, HOXB5, AMER3, NR4A3, EGR3, ZNF841, PRAG1, PCDH7, SLC6A15, MYB, PTF1A, EID1, KCTD8, CFAP58, BCL2, CCDC85B, PRNP, LRATD1, GTF3C4, OTULINL, B3GNT3, ATL2, DLX6, CSMD3, SNRPA, TNFAIP3, EGLN3, NUDT21, RNF103, IBTK, GRIN3A, ZWINT, RBM15B, KCNN2, SHANK1, USP12, SYBU, FOXD2, EIF4H, JADE1, TNK1, CDKN1C, GFRA1, PROK2, LHX6, RNF13, KIF26B, GLI1, COL23A1, GANC, SLC16A6, FGFR1, MACROH2A1, SLC26A5, TNIK, SCD5, KLF9, PLA2G7, FANCE, ST6GALNAC5, USP47, ZIC1, ZNF286A, CPAP, NAB1, ZNF827, DPH1, DLG1, HRH2, WLS, ADAD2, TMUB2, GJA3, TRIM31, TTC39A, FAM131B, AMBRA1, ANKRD39, BICC1, HOXB6, OXTR, ATP11B, NCBP2, FGF8, EVX1, MECOM, CEMIP2, RND3, PRLHR, APEX1, PDZD8

Column: 13148_2017_356_MOESM1_ESM.xls-S2B-Table_S2B_List_of_probes_hypomethylated_in_CLL_in_comparison_to_normal_CD19_cells
Genes (721): MYOZ3, CDR2L, POFUT2, EHMT1, MAP2K3, EPHB1, COMMD5, SMOC1, B4GALT5, MAPKAPK2, PRRC2A, MGAT3, MARK3, GCC2, CHST5, RAB3GAP1, C2CD4C, PCDHA8, AFF3, ZNF677, FOXK1, TRIP11, WDR5B, NFIC, ARHGAP44, KCNF1, PTPRJ, AXIN2, NDRG2, PHF12, PLBD1, POLRMT, AKAP8L, OCIAD1, CDKN2D, MAPK1IP1L, ARHGEF17, TPM2, RFLNB, BTBD6, LMO7, ARFGAP1, IRF2BP2, PPP6R3, KRABD3, STXBP5, CYTH4, PFKP, ARHGAP45, USP48, DNAAF5, SLC39A7, SIX3, PA2G4, PDGFA, RBM42, GMEB2, STAMBPL1, PIK3CD, FOXN3, HSD11B1L, PFKL, HSF2BP, AQP12A, MYORG, LPIN3, TK2, HACE1, TPM4, ZNF432, GSDME, VPS18, SEMA4D, SON, WDR97, UNC5A, ARID3A, HLCS, CHD6, DCAF12, SLC18A2, MED11, DGKH, SCRN1, NEO1, PYGB, KDM4B, ZNF217, UHRF2, MKLN1, ZNF423, TXNDC17, DRC8, ERF, ALDH4A1, PPFIA2, SNX18, SCARB2, CPLX1, ERGIC2, SLC20A2, HNRNPF, TAP2, WRAP73, MCF2L, STK32C, SP7, INPP5A, NT5C1A, RAB14, TRIM9, YJU2B, TINF2, CADPS2, CFAP57, TPO, NOTCH2, UBALD1, ARPC5, TAF8, NAT14, GPR25, SHMT2, LMTK3, AHCY, FUCA2, TNKS2, NT5C3A, SESN2, PHETA2, UCK1, FOXI2, PLPP1, BLOC1S2, SULF2, PLEKHF1, BFSP1, CLSTN1, DND1, LATS2, PAQR9, BMPER, HDAC4, KLRG2, ZNF578, RDH14, ACTR3B, GSTZ1, WIPI2, NCK1, ACVRL1, PMM2, RPS7, TRAPPC12, EPN3, RBM43, TNFRSF12A, PTPN21, LRRC23, GGT7, ELOVL2, LPIN1, MAP2K2, SETMAR, RNFT1, WDR93, TRIP10, DOCK3, CELSR3, ZNF804A, PRICKLE4, SLC2A8, OXR1, RUNX3, RAB29, WDR24, CYB5A, CHMP7, PLVAP, NFYB, PDK1, GART, TYMP, DLGAP2, FBXO32, MN1, SPSB4, NYNRIN, CDC42EP2, OSBPL2, KAT5, MTHFD2, RHOF, ATP2A2, DOCK10, CACNB2, ISCU, RCC2, BNIP1, PRKACG, ZNF844, CFAP44, CASKIN2, GRIN3B, HOXC4, KCNG2, AVL9, MAPRE3, PPP2R3C, TMPRSS9, INPP5K, ARID1B, RRAGA, CNKSR3, ALG12, OOEP, MMP28, CDK9, CDC14B, PSMB4, NHERF2, TUBB2B, FBXL17, ELFN2, ZNF367, TRAF7, NNAT, KCNK5, EIF2AK2, TM9SF2, TERB1, ZFPM1, ITPR1, ZNF74, XPA, LPO, MAP7, SACK1H, PNMA2, SECTM1, USP20, CCDC61, ZBTB42, CCDC17, WDR86, ZBTB46, RUNDC3B, RAPGEFL1, SPMIP8, TMBIM6, PSMB10, UPB1, IL17REL, SDCCAG8, TOMM20, GNAS, SSBP4, AIDA, SYNM, ZFAND3, H1-5, GALNT14, STX4, SREBF2, SGTB, KIF27, SMARCE1, DRAP1, POM121C, KCNH8, ACD, ECPAS, PRKCZ, DUSP5, DNAJC13, RASA3, WDR41, TET2, NFKBIA, SKOR1, CBX7, SMARCA4, MAK16, H4C6, DAZAP1, SP1, WEE1, MFN1, OGFR, RNASEK, TRAF2, NKAIN3, ARHGEF4, CUEDC1, PLD5, RNF19A, PGAM5, TNFRSF18, NINJ2, SLC5A3, CAND2, CASP7, SEC61A1, HOXB4, ZNF263, EMP2, KBTBD7, ITGB8, CIRBP, ZNF440, WASHC1, MECR, PACC1, AP4E1, PHRF1, ETS1, FTSJ3, CCDC102A, YEATS4, GABPA, TBCD, FBLN7, TIMM13, SOCS5, TRMT1, LNPEP, DHCR7, SYNE2, ATP6V0A2, OTUD4, KLB, EGLN2, ARL6IP1, NUMBL, MEN1, CAMSAP3, VDAC3, FBXL16, LRRC32, LGR4, STRBP, ARL13B, ZNHIT2, PPP3R1, ZMYM5, TOR1B, ETNK2, PIM3, RASL10A, KLF11, ITGB7, LETM1, HMGCR, MIDN, ZNF777, ROR1, OSBPL6, USP38, SFMBT1, TTLL8, FOXH1, ZNHIT3, ADGRB2, CIPC, DUOXA2, SLC35D2, AGBL4, ACKR3, NRSN2, DTWD2, XBP1, KLHL11, TOX2, TENT5A, GNG7, SLFN11, BCL11A, CDK11B, PREX1, ARPP21, TGFB1I1, COMMD3, MPDU1, LMF1, CKAP4, TMEM80, EGFL7, PYCR1, AGO2, CHCHD1, MIF, SNTB2, EXOSC9, HELZ2, AGAP2, ATP11A, EXOSC3, EGR1, RMND1, CHRNA5, PLEKHA3, ZNF487, TMEM217, MAPK1, ITCH, RPTOR, PHF2, KCNAB3, ADHFE1, ARHGDIA, PHF13, MTHFR, IRF5, JMJD7, HAS3, ACTB, ARHGAP17, KCNJ12, CREM, INHBA, ZNF624, ZNF552, CUX1, INTS1, SLC25A1, NOTCH1, RAD54L2, SREBF1, CYTH3, GDF1, RAB33B, DLD, PGAP6, PPP4R3B, VWA3B, SLC25A23, HPCAL4, GLIPR1L2, LRRIQ3, PXMP2, TP53TG5, AACS, THAP12, ACTN4, PTPRD, NOP2, FHOD3, TMEM107, FBXO41, TRIM14, SCAND1, DNAJB5, PPIB, SOCS7, PLCL1, MRC2, PAQR4, NPR1, WDR76, KRIT1, LANCL2, WWOX, RNPS1, DEXI, SRCIN1, SGCA, ZFP64, TSNARE1, GPD1L, FAM91A1, ATP5ME, ANKHD1, RNF139, TOP3B, P3H3, BANK1, LAMA1, ZNF692, SAMD1, AUP1, HAPLN2, CALCB, RPS6KA2, RPUSD3, LMTK2, LIG4, CEBPG, TBC1D24, ARID4A, PFDN2, OAF, ZNF774, PUSL1, MAFK, GALNT9, VRK1, PCSK2, SFMBT2, ABCF3, TMC7, AQP11, ZFP36, SMURF2, PLCE1, STRN, SH3YL1, TACC2, GEMIN7, NDUFS7, DYNC2I1, NIPAL1, XAB2, HSF4, CPT2, SEL1L, PLXNC1, TMA7, EHD1, RIN3, UBXN7, TMEM121, EMILIN3, SMPD4, JSRP1, CMTM7, RGS10, GRIN1, RINL, SOCS3, ARHGEF28, MYO15A, NSUN3, ZNF75A, DNMT3A, RCOR2, CEBPA, ZBTB1, PDE11A, CCDC92, HOMER2, SFRP1, KCNE1, SLCO5A1, PPP1R3D, IL6ST, MCM2, KBTBD11, TECTA, EPHB2, MAST3, RBM46, ACTR3, CPZ, RBM44, LEMD3, MRPS34, SENP6, SETD6, FBLN2, RAD50, SSNA1, DGAT2, ANP32E, RHPN1, BRI3BP, PIDD1, SOD2, HNRNPDL, ZBTB7A, LRTOMT, ACVR2B, MFHAS1, NFATC2, DCAF4L1, GTF2H5, ABR, RPP25, MAN1A2, ELOVL6, MT1F, ZNF581, AP2S1, FBH1, PPP1R3B, LSM4, ZYG11A, BCAT2, RAD21, NLRP6, ZCCHC17, ERC2, LFNG, LPCAT1, SLCO4A1, ABO, NPAS1, RCOR3, CC2D1B, PLLP, OTUD1, SPEF2, RPL30, NR6A1, SKI, PKN2, SNX1, BAIAP2, RAMP1, ZSCAN18, PHLDB1, MVB12A, ZFHX3, PPP3CA, NSUN4, IRF2, ITPKB, ZC3H3, FTCD, PAK2, GPX4, PPP2R5E, CMTR1, UBE2J1, ZNF786, CELSR1, ZNF835, DNAH11, ZNF564, OLIG1, AGFG1, RCL1, RPL10L, RBM28, DECR2, UNC5D, CMBL, LRRN1, PLEC, SELENOI, STK25, NLRX1, NEFH, LEPR, TNFAIP8, FGFR4, KMT2A, HES4, PDK4, HSDL1, ADAMTS15, CYP2D7, ZNF709, GFOD2, MCCC2, ZNF174, THOP1, PIGK, LTBP3, TRIM6, LIMCH1, GPS1, SUN1, PARP10, PRDX2, GAS6, MAK, ZNF816, GSTP1, MEX3A, FKBP4, MSI2, KRABD5, SKIC8, SNX33, RAB4A, MGAT1, PRKD3, CLPTM1L, PPAN-P2RY11, HEBP2, TGFB3, GUF1, TMEM33, CAMTA1, FLT1, TMCC3, PLCB2, OPLAH, NFATC1, NRXN2, PDE6B, ADRB2, ADGRB1, FBXW5, TBKBP1, ATP8B1, XPO7, ABCC1, ZNF200, SLC9B1, CABLES1, EPS15L1, PLEKHO1, JAK2, ZNF580, PUF60, SBNO2, INTS10, CEP72, ANAPC1, TESK1, ACTL8, TIMM44, CFAP100, KIF13A, UTP20, MACROD1, DNAI4, CLIC4, EML2, SPON2
